Paper: PMC7869573
Gene lists read by software from the paper's tables and supplementary files (Rummagene). Names were converted to human gene symbols, whatever the organism studied; row order is not kept.

Column: oncotarget-12-145.nxml--Gene
Caption: expression of LY6H was associated with good OS outcome only in B-cell decreased population. (**Table 7**)  High expression of LY6 genes and its association with overall survival outcome (OS) in TCGA dataset of PDAC patient population based on B-cell status, as observed by using KM plotter toolOSLY6DLY6EPSCALY6G5BSLURP1LY6G5CLYPD5PLAURPATE2LYPD4LY6G6CLYPD2CD59LY6G6DLY6LLY6HGMLPATE3PATE1
Genes (20): LY6G5B, LY6G6D, MID1, LY6E, PATE3, LYPD2, PATE2, LY6L, CD59, LY6D, PSCA, LYPD5, LY6G6C, PLAUR, SLURP1, LY6H, LY6G5C, LYPD4, GML, PATE1

Column: oncotarget-12-145-s003.xlsx-Sheet1-Unnamed_1
Genes (30): GPIHBP1, CD177, LYPD5, TEX101, LY6D, LY6G5C, PATE4, LY6G6F, LY6H, LY6G6C, PATE3, LY6G5B, LY6K, ACRV1, SLURP2, LY6E, LY6L, PINLYP, CD59, PATE1, LY6G6D, LYPD4, PLAUR, SPACA4, SLURP1, LYPD2, GML, LYPD3, PSCA, PATE2
